Paper: PMC13719181
Gene lists read by software from the paper's tables and supplementary files (Rummagene). Names were converted to human gene symbols, whatever the organism studied; row order is not kept.

Column: v1.xml-Table_1-Genes
Genes (15): PTGS2 ACSL4 TBK1 OPTN GPX4 MFF CALCOCO2 SLC7A11 GAPDH NCOA4 FTH1 MAP1LC3B OPA1 TAX1BP1 TFRC
